Paper: PMC9695916
Gene lists read by software from the paper's tables and supplementary files (Rummagene). Names were converted to human gene symbols, whatever the organism studied; row order is not kept.

Column: insects-13-00975.nxml--Genes_Name
Caption: Shiga, Japan. After cDNA synthesis, cDNA was amplified by using primer pairs shown in **Table 3**  List of primers for real-time PCRβ-ActinReverseLMO2GATA2RUNX1SCLKDRMYB
Genes (5): GATA2, KDR, RUNX1, MYB, LMO2
